Paper: PMC4595011 (part 2 of 4)
Gene lists read by software from the paper's tables and supplementary files (Rummagene). Names were converted to human gene symbols, whatever the organism studied; row order is not kept.

Column: pgen.1005555.s001.xlsx-BPTF_DOWN-regulated-Ensembl_gene_id
Genes (421): IRF4, LDHD, SYT13, VWA1, RAPGEF5, MMP8, SCGB3A2, TNS3, COL19A1, GRPR, ZNF367, TDRD7, TMED8, SLC5A4, GJB1, CYGB, RBBP8, CITED1, ZNF724, PLCL1, ATP6V0A4, CEP290, TRIM23, ACSL5, SMAD9, ATP7A, SERPINE2, PAFAH1B2, PAIP2, PERM1, GPC5, HLA-DPA1, CHD4, NCEH1, ST6GALNAC1, DOK3, OPHN1, KDELR1, TNS1, SEL1L3, NKAIN4, SGMS2, GNG10, RGS10, FMN1, DUSP15, SOD3, CDC42, HOOK3, NCAPH, PPTC7, RAB8B, COX17, CAST, FKBP5, ELOA, DPEP1, ARHGAP18, RRAGD, RNF19B, SLC5A9, GXYLT1, TPPP3, MTHFD2, CSF2RA, IL6R, CROCC, LUC7L3, ACSL3, PBRM1, ERGIC2, ZHX1, CD2AP, ATP2B4, OSGIN1, FRYL, RRM2B, ATP12A, OASL, TFEB, FARP2, FGF2, SCAPER, FGF14, NEDD4, DUSP6, UQCRB, CKAP2L, FBXO33, PLAC1, SPOPL, KBTBD8, TNFRSF11A, ZNF141, HMGB2, MYO5C, ASPM, PFDN4, CACNA1D, UBN1, TRPV2, EGR2, FCGR2A, ATG4C, GPHN, HPDL, SPAG1, WNT10B, APOLD1, TM4SF19, ABCA13, KLF15, CAB39L, ARHGEF39, IREB2, FSD1, ITIH5, DRC4, SHISA2, NAV1, TRUB1, ASIP, STC1, GYG2, SHB, REV3L, PRDM7, SWAP70, HOXA10, DYNLT3, RHCE, AIDA, HOGA1, MAT1A, TM4SF18, VPS25, PI15, HHLA2, TGOLN2, CEP97, PLLP, LDHA, ZNF365, SHLD2, GEM, SOX8, HMMR, ITGAX, PROCR, HIPK2, SPEF2, OSBPL8, PLCB2, PDE3B, INPP5F, GOLGA4, DYNLT2B, C9orf40, GHR, SOX6, FCRLA, CEP350, MPZ, BMS1, TMEM38B, USP1, ZCCHC17, ITGA7, CNDP1, TM4SF1, POLE4, LSM1, LDB3, S100A16, OLFM1, KIF5B, EGR3, TLCD4, RGS17, TGFB2, CD22, ADD3, ZNF648, LGI3, HES1, TP53BP2, HLA-DMA, FRK, CNTRL, STARD3NL, KCNG3, AIM2, MERTK, PPARGC1A, SLC22A17, SCML4, SEMA3G, EGR1, COL9A1, ATAD2, FAM169A, DIPK1B, TACC1, DDX3Y, NCK2, MYO7A, FCGR2B, CLSPN, LONRF2, ALDOC, BAZ1A, SLAIN1, BZW2, PTCRA, SLC9A6, PRKCH, MLH3, N4BP2, BCL2A1, CHAF1B, GABRP, TP53I11, DDI2, GAS7, KIF14, SPRR2D, HPS5, IGSF8, TDG, ADCY1, RPS6KC1, FUOM, PRSS33, HYAL1, GCSAML, TGM5, STX11, SPTY2D1, TMX4, DEPDC1, ZNF114, SH3PXD2B, UBE3A, YPEL4, HDIP1, SLAMF9, MFAP2, GALNT3, SUZ12, APOC1, PIR, GTSE1, CHIC1, BNIP3L, FABP7, OSBPL10, SHCBP1, RNF125, SELENBP1, HAS2, LAMC3, SLC25A30, PLCB1, PYY, TCN1, RBPMS2, PLP1, SLC67A1, TMOD1, PAEP, PHYHIP, ETV4, RGS7, RPS6KA3, NFIB, CDCA2, RORB, AZGP1, HLA-DMB, EEA1, ECM1, CSPG4, NPM1, CSF1, TMT1B, BHLHE40, MYO3B, ABCD1, SORBS1, E2F8, ZNF254, CPN1, KCNJ10, DHRS2, CFAP61, DYNC2LI1, TATDN3, RNF19A, NRBF2, STARD10, C13orf42, C1R, MCAM, EBF1, AMZ1, KAT2B, NEK7, NES, IER5, ADAMTS4, ZDHHC20, NR5A2, ABHD12B, RDX, LPL, RHPN2, TRAK2, SDC3, TMF1, CAMKK1, FYB1, FOS, UHMK1, BIRC7, TBC1D14, LYSMD2, ZNF697, TNFRSF10B, IGF1, RABL6, SLC19A2, COX7B, RASSF3, IFI35, JAKMIP2, ERFE, TGM2, TOP2B, CARD14, PIK3R3, SGTB, FAM241B, ZNF430, ZNF714, IFT57, SHTN1, TBC1D16, CD68, UCN2, PHLDA2, PKD1L1, PTGDS, RALBP1, TTC8, WSB2, TRPM6, S100A1, ACADSB, CYB5R2, FGD4, ISG20, THSD7A, TOP2A, CES3, ZNF654, BPTF, CD79B, GRK3, EBF3, EVI2A, S100B, HHLA1, ARHGAP31, MELTF, ARHGAP42, GPR45, SFXN4, CCNE2, ZNF92, CBR3, PSMA7, GPD2, PCSK9, CPT1C, PER3, C4orf46, LGALS1, SSX2IP, BCAR3, EIF4E3, BOLA3, NR4A3, NCAPG, HEATR3, VPS37B, GTF3C6, RXRG, ENO2, EIF1AX, NRAP, ZC3H11B, SLCO5A1, CEP63, C1S, NAP1L5, HOOK1, HR, DACT3, VPS33A, DNAJC22, EIF5B, UBAP1L, ZCCHC9, TMCC3, SVIP, CALM1, APOD, NFKBIZ, ZNF100, NEMP2, KIAA0232

Column: pgen.1005555.s001.xlsx-BPTF_DOWN-regulated-Gene_name
Genes (426): GOLGA4, PHYHIP, HDIP1, ZHX1, RALBP1, BCL2A1, TBC1D16, TACC1, ZNF141, PLCL1, SHISA2, ATG4C, HYAL1, PAIP2, SOX6, TLCD4, GYG2, DYNC2LI1, SHLD2, DACT3, ZNF254, SLC9A6, KIF5B, GNG10, OSBPL8, REV3L, LSM1, LYSMD2, SLC25A30, NCK2, CYGB, DUSP15, AMZ1, BAZ1A, ETV4, TFEB, PFDN4, HAS2, SLAMF9, OLFM1, RASSF3, SGMS2, TP53BP2, E2F8, ATAD2, ZNF648, CCNE2, STARD3NL, CSF2RA, GRK3, CNDP1, ERFE, LGALS1, NOX5, TGM5, TDG, UBN1, ZDHHC20, DHRS2, TNFRSF10B, ZNF365, KCNG3, SOD3, ARHGAP42, SHB, PLAC1, MYO3B, ITIH5, LPL, APOD, UCN2, TMF1, SLC5A9, KDELR1, CAST, ST6GALNAC1, CROCC, OPHN1, RPS6KC1, LAMC3, CBR3, MYO7A, GCSAML, PKD1L1, SHTN1, GALNT3, ACSL3, PERM1, SH3PXD2B, PPTC7, CPT1C, TNS3, TPPP3, FUOM, OSBPL10, MAT1A, SPEF2, DRC4, HPDL, TRUB1, BMS1, SWAP70, TGFB2, ASIP, CNTRL, SLC67A1, TOP2A, CYB5R2, HLA-DMA, IFT57, RHCE, APOLD1, GPD2, CARD14, FRK, LDHD, RAPGEF5, SPOPL, TMEM38B, LDB3, FGF14, ZNF100, ACSL5, PROCR, C1S, FABP7, RRM2, PTCRA, EIF4E3, SSX2IP, DIPK1B, HMGB2, PRKCH, PCSK9, DYNLT3, NFKBIZ, UBAP1L, MFAP2, FBXO33, SCAPER, CSF1, NES, BCAR3, IFI35, GHR, ZC3H11B, KBTBD8, EIF1AX, TM4SF1, ADD3, MCAM, ZCCHC17, NCEH1, ZNF430, TDRD7, CD22, S100A1, ABCD1, MERTK, RNF19B, RNF125, SCGB3A2, ATP12A, FSD1, KLF15, PRSS33, KAT2B, CLSPN, TRPV2, MELTF, ZNF92, AIM2, GABRP, NAV1, ATP2B4, EGR1, VPS25, SERPINE2, HR, SLCO5A1, KCNJ10, EBF3, DYNLT2B, ATP6V0A4, SEL1L3, SMAD9, SOX8, IL6R, N4BP2, BZW2, BNIP3L, FRYL, FKBP5, IREB2, CDCA2, S100A16, HOXA10, ASPM, RBPMS2, SPRR2D, DPEP1, ENO2, UQCRB, SHCBP1, USP1, FOS, KIAA0232, SELENBP1, MPZ, PDE3B, TRAK2, NRAP, DEPDC1, HOGA1, IRF4, TRIM23, SLC5A4, FYB1, PI15, AZGP1, ALDOC, SYT13, TM4SF19, TMT1B, CHD4, YPEL4, FCRLA, ELOA, TNS1, HMMR, ARHGEF39, KIF14, PLCB2, WSB2, RABL6, HPS5, NEMP2, HIPK2, HES1, DOK3, PLLP, FMN1, GTF3C6, CD2AP, GPHN, GPR45, CALM1, HLA-DPA1, ERGIC2, TGM2, SLAIN1, NCAPG, CAB39L, ITGA7, COX17, RGS10, STX11, SCML4, CDC42, VPS33A, OASL, CFAP61, TTC8, ZCCHC9, NR5A2, ZNF724, GTSE1, LONRF2, UBE3A, DDI2, TNFRSF11A, RNF19A, UHMK1, TCN1, GRPR, ARHGAP18, PYY, RXRG, INPP5F, SLC19A2, JAKMIP2, COX7B, PER3, CEP290, POLE4, LGI3, TMOD1, AIDA, APOC1, PBRM1, S100B, ACADSB, HEATR3, ISG20, CD79B, COL19A1, GJB1, CKAP2L, CAMKK1, CEP350, VWA1, NEK7, ABHD12B, EGR2, CSPG4, ARHGAP31, RORB, TMCC3, CPN1, DNAJC22, GPC5, NEDD4, SVIP, PLP1, SLC22A17, BIRC7, PAEP, IER5, SORBS1, MLH3, CHIC1, HOOK3, EEA1, TBC1D14, RAB8B, ZNF114, RBBP8, IGF1, COL9A1, C13orf42, PHLDA2, C1R, PLCB1, CEP63, SGTB, PRDM7, ECM1, GAS7, HHLA2, TATDN3, RRM2B, ZNF367, ZNF654, C4orf46, OTUD7B, ITGAX, PPARGC1A, RRAGD, NRBF2, DUSP6, HHLA1, GEM, C9orf40, SDC3, FGD4, PIR, PAFAH1B2, TOP2B, PSMA7, FCGR2A, DDX3Y, ADAMTS4, VPS37B, IGSF8, SEMA3G, RHPN2, TMX4, CEP97, STARD10, MMP8, NFIB, SFXN4, BHLHE40, NCAPH, BOLA3, EBF1, STC1, SPAG1, FAM241B, RGS17, PTGDS, SPTY2D1, HLA-DMB, NPM1, ADCY1, GRIN2B, CACNA1D, MYO5C, CD68, TGOLN2, ABCA13, FGF2, SUZ12, OSGIN1, EGR3, THSD7A, RPS6KA3, WNT10B, CHAF1B, TP53I11, ATP7A, RDX, CES3, BPTF, TMED8, PIK3R3, ZNF714, TM4SF18, MTHFD2, HOOK1, NAP1L5, FCGR2B, FAM169A, GXYLT1, CITED1, TRPM6, EVI2A, FARP2, NKAIN4, LOC107984876, RGS7, EIF5B, LDHA, NR4A3, ZNF697, LUC7L3

Column: pgen.1005555.s001.xlsx-COMMONLY_UP-regulated-Ensembl_gene_id
Genes (228): SORBS2, SMCO2, SLC2A11, FRAS1, LMO2, SLC25A27, RUNX2, TMEM163, CASS4, WWC3, PAQR9, CACFD1, CDK15, MAPRE3, PIK3R2, PDE7B, DDX53, NOXA1, MRAS, SLC22A5, SOCS2, TNC, KCNJ2, CPA4, MYOF, PLPPR2, SNX15, ALS2CL, KIF26B, TMEM158, TTLL1, TBC1D19, NKD1, FUCA1, PKIB, JAM2, LRP2, ZEB1, TMEM132C, KRCC1, RAB3C, GOLGA7B, MYO1D, C4orf54, PALMD, TNFRSF11B, ARHGEF3, PAM, PARD3B, STAT4, CD101, ABTB3, LRRC55, NECTIN1, SPACA9, ZNF385C, COL13A1, DCHS2, PTGS2, TMED4, GLI3, ZNRF3, EVI5L, SAMD12, MAPK8IP2, CYP1A1, CCDC157, PLCD3, MAP2, CTNNA2, SLIT2, IL17RD, NBEA, BMF, PIP5K1C, H2BC21, ZNF606, CASZ1, CCL2, GABRG3, LRRN3, JUP, E2F5, CYP39A1, PTPRZ1, RBP1, PCDHGA8, FOXP2, DDA1, TMEM178B, PDP1, TRIM48, ENPP2, SMAD3, INA, ATP6V0E2, SPOCK1, HSPA1B, CCN1, LIX1, SLC24A4, GXYLT2, IL10, JUND, INKA2, CELSR3, SLC2A8, KRTAP19-5, ACTG2, ZDHHC14, TAGLN, TPRG1L, SLC2A10, ZNF577, TMEM8B, HAP1, CCDC92, GAD1, TENM1, SSBP2, RTN4RL1, RAG1, SLC1A3, KIF27, AMT, GZMA, SLC35F1, SLC9A3, ZNF862, KRTAP2-3, NDST3, ZAP70, FAM227A, IL24, FRG2C, CRIM1, VIPR1, CXCL14, HOXB8, MAL2, ZNF560, HSPA1A, HTN1, PHLDB2, CXCL8, ITGA1, PCYOX1L, SDC2, RAB30, LHX4, LTBP1, FAM229A, ZNF600, PTGER4, FIBCD1, GNAL, H2AC6, MCOLN3, ADRA2C, SERPINB2, IGLON5, CHD5, SBK1, OTUD7A, SOX4, RDH10, ARTN, ZNF433, PRDM1, HCN2, LURAP1L, NR2F1, BIK, ATP10D, NRP1, H2BC5, ERICH2, GFPT2, GPR155, TMEM47, DKK1, PDE5A, GLRB, SAMD5, AHR, VGLL3, SLC16A8, RASGRP1, TDO2, DUSP8, LRRC27, JUN, SEMA3D, VASN, KRT80, PLXNB1, PDGFD, ALPK2, EPB41L4A, EXPH5, CADPS, SIDT2, NPTX1, SYNPO2, ANKRD1, GPR55, AJAP1, ZNF135, TMEM80, CCM2, PIGZ, CCN2, COLGALT2, IDUA, HS3ST2, OTULINL, GREM2, TCHH, B3GALT4, ANXA1, MYOM1, MSRB2, COL16A1, CDKN2B, BDNF, DYNLRB1, FLRT3, ZFHX2

Column: pgen.1005555.s001.xlsx-COMMONLY_UP-regulated-Gene_name
Genes (226): PKIB, MRAS, CCDC157, HOMEZ, H2BC21, SAMD12, PRDM1, TPRG1L, LHX4, ZNF560, SLC2A11, LMO2, CACFD1, IDUA, VGLL3, DKK1, PDP1, CD101, CDK15, HS3ST2, TMEM47, ANKRD1, GZMA, PDE7B, TTLL1, TMEM158, SERPINB2, RBP1, IL17RD, VASN, HAP1, EVI5L, NBEA, FUCA1, ADRA2C, GLRB, PCDHGA8, TCHH, ALS2CL, PLCD3, MAL2, ZNF600, CPA4, NPTX1, CYP39A1, JUP, RUNX2, ABTB3, GAD1, GABRG3, GXYLT2, PTGER4, MYOM1, OTULINL, HSPA1B, EPB41L4A, HTN1, CASZ1, SYNPO2, KRT80, ZNF577, NKD1, ZNF385C, ATP6V0E2, MYO1D, KIF27, ZNF862, OTUD7A, TDO2, JAM2, COL16A1, SLC24A4, SLC2A8, KRCC1, RTN4RL1, ENPP2, NRP1, LRRC27, PRAG1, WWC3, TMEM8B, INKA2, PIK3R2, DDA1, TBC1D19, SLC22A5, HOXB8, RDH10, CHD5, ARHGEF3, PARD3B, CADPS, ANXA1, ITGA1, C2orf15, H2AC6, LRRC55, ZEB1, DACH1, NECTIN1, STAT4, CCDC92, E2F5, TMEM163, IGLON5, DDX53, LRRN3, SLC35F1, DCHS2, LTBP1, FIBCD1, HCN2, SLC2A10, SLC16A8, RAB30, PLXNB1, CXCL8, RASGRP1, MCOLN3, INA, COL13A1, JUN, SLC1A3, SEMA3D, HSPA1A, SLC25A27, PAM, AJAP1, GPR155, KRTAP2-3, ZNF433, RAG1, GNAL, PCYOX1L, CCM2, CXCL14, BMF, COLGALT2, FRAS1, PALMD, PDGFD, BIK, SPOCK1, PHLDB2, NDST3, GFPT2, IL10, NOXA1, TRIM48, KRTAP19-5, CTNNA2, VIPR1, RAB3C, PAQR9, CCN1, ZNF606, DYNLRB1, CYP1A1, SSBP2, LRP2, DUSP8, KCNJ2, ZNF135, SAMD5, MSRB2, PTPRZ1, FRG2C, ACTG2, SLC9A3, TNC, GLI3, CASS4, FLRT3, GOLGA7B, GPR55, CRIM1, IL24, KIF26B, PIP5K1C, GREM2, NR2F1, CDKN2B, ZDHHC14, ZAP70, ALPK2, ZFHX2, H2BC5, SNX15, AMT, SOX4, PIGZ, ZNRF3, CCL2, AHR, CELSR3, TMEM80, SIDT2, SDC2, CCN2, EXPH5, ARTN, SMAD3, SLIT2, LIX1, SMCO2, JUND, B3GALT4, SPACA9, MAPK8IP2, FOXP2, PTGS2, MAP2, SBK1, LURAP1L, PDE5A, TENM1, TMED4, SOCS2, TMEM132C, TAGLN, MAPRE3, BDNF, MYOF, TNFRSF11B, SORBS2, ATP10D

Column: pgen.1005555.s001.xlsx-COMMONLY_DOWN-regulated-Ensembl_gene_id
Genes (147): CFAP61, ZC3H11B, FARP2, APOC1, PHYHIP, MMP8, GEM, ECM1, GPD2, TMCC3, GRK3, NR5A2, STARD10, NEMP2, COL19A1, TNS3, PDE3B, NFIB, SWAP70, SVIP, UCN2, CKAP2L, PLCB2, LAMC3, LDHA, GALNT3, SSX2IP, HMMR, PLLP, PAEP, N4BP2, C13orf42, OSBPL10, ERFE, TM4SF19, ABHD12B, SPRR2D, HAS2, NAV1, E2F8, NPM1, TMT1B, TLCD4, PCSK9, GCSAML, HLA-DPA1, RGS17, TP53I11, PBRM1, CCNE2, ADCY1, BCL2A1, SHTN1, PTGDS, C1S, SH3PXD2B, GHR, S100A16, RGS7, IGF1, C4orf46, ASIP, CLSPN, AIM2, LDB3, SHB, MPZ, DOK3, UBAP1L, CSPG4, SELENBP1, HES1, PRDM7, ATP12A, ISG20, ACSL3, PROCR, CACNA1D, SEL1L3, EGR2, YPEL4, HPDL, DHRS2, NAP1L5, APOLD1, ARHGAP31, RORB, COL9A1, HIPK2, GPR45, EGR3, NCAPH, BNIP3L, JAKMIP2, FCGR2B, CBR3, RBPMS2, BIRC7, CYGB, PLP1, PPARGC1A, PER3, GPC5, DPEP1, MFAP2, SCGB3A2, ITGA7, C1R, ASPM, SOX6, KCNG3, ITGAX, ENO2, SPEF2, PI15, RAPGEF5, DDI2, SLC5A4, DYNLT2B, ADAMTS4, PLCL1, GAS7, CAMKK1, ARHGEF39, SYT13, RXRG, LGALS1, NFKBIZ, CYB5R2, TRPM6, CD68, TFEB, FCGR2A, TGFB2, PKD1L1, TNS1, EGR1, SLC5A9, NKAIN4, PERM1, CNDP1, GABRP, PRSS33, SOX8, FGF14, LPL, TMX4

Column: pgen.1005555.s001.xlsx-COMMONLY_DOWN-regulated-Gene_name
Genes (152): NKAIN4, LDHA, FARP2, SWAP70, TMT1B, EGR1, RXRG, ISG20, GPR45, C1S, CLSPN, SOX6, PBRM1, GEM, RORB, NAP1L5, SH3PXD2B, RGS17, NR5A2, ENO2, FCGR2B, JAKMIP2, ASIP, OSBPL10, CSPG4, TNS1, TGFB2, HMMR, ATP12A, CYGB, HLA-DPA1, DYNLT2B, LGALS1, ABHD12B, NFIB, ITGAX, DDI2, SPRR2D, PTGDS, AIM2, KCNG3, PERM1, CFAP61, PI15, MFAP2, CKAP2L, PKD1L1, SVIP, NPM1, GAS7, SCGB3A2, ITGA7, TM4SF19, NAV1, TP53I11, PHYHIP, RBPMS2, PROCR, SLC5A9, TLCD4, GRIN2B, TMCC3, CYB5R2, HIPK2, TNS3, ECM1, UBAP1L, IGF1, SLC5A4, HAS2, ADAMTS4, ASPM, NEMP2, ARHGEF39, COL9A1, GHR, DPEP1, BNIP3L, GCSAML, HPDL, C13orf42, PPARGC1A, CCNE2, PAEP, COL19A1, MPZ, SYT13, LAMC3, BCL2A1, LPL, GALNT3, ZC3H11B, LOC107984876, HES1, ARHGAP31, YPEL4, GABRP, ERFE, C1R, ADCY1, APOC1, MMP8, OTUD7B, CD68, N4BP2, TRPM6, TMX4, ACSL3, S100A16, GRK3, SELENBP1, EGR3, SEL1L3, APOLD1, UCN2, GPD2, PRSS33, NCAPH, CNDP1, SHB, SHTN1, E2F8, STARD10, DHRS2, RRM2, CACNA1D, SPEF2, SOX8, PCSK9, PER3, FCGR2A, LDB3, PLLP, PLCL1, PDE3B, RAPGEF5, GPC5, PLP1, EGR2, PLCB2, CAMKK1, NOX5, BIRC7, TFEB, FGF14, RGS7, SSX2IP, DOK3, CBR3, PRDM7, NFKBIZ, C4orf46

Column: pgen.1005555.s002.xlsx-MITF_UP_in_30kb-Gene_name
Caption: regulators such as CCND1, ANLN and CIT were associated with multiple MITF binding sites (**S2 Dataset**)  Excel spread sheets show genes associated with an MITF-occupied site in 501Mel cells within 30kb of the corresponding TSS and that are either up or down-regulated by MITF and BPTF silencing.The gene ontology for each gene set is also shown.(XLSX)  Click here for additional data file
Genes (184): VEGFC, NFATC2, RIN2, PDP1, TMEM8B, PRKCZ, BASP1, MIMS2, OTULINL, TUBB2B, TRAPPC9, CADPS, CEP19, CTSB, NANOS1, SLC25A20, COL13A1, APCDD1, SBK1, SLC7A8, ID1, COL22A1, IL24, BMF, BCL6, FOXP2, RNF43, JUN, RAG1, SLC9A3, DLX2, CLIP4, LRRC7, MKRN3, GLIS2, PTCH1, SHC4, SEZ6L, SPACA6, CYP1A1, SLC2A8, LRRIQ1, DOK6, TSC22D1, OGDHL, GLI3, NOXA1, OMG, CYP24A1, CXCL14, MPPED2, ZNRF3, NKD1, IL16, ZNF433, CXCL8, BIK, NMNAT2, HCN2, CYP2U1, MSRB2, ZMIZ2, MYH9, MARCHF8, FUT3, MICAL2, ROPN1L, C1orf115, FAM135B, CCN1, ZDHHC23, ULBP3, SLC1A3, DDAH1, ARRDC3, LMO2, KCNS3, ZNF862, AKTIP, SSH1, ADAP1, SLC7A11, SPRY4, TRAF1, RERE, SERPINE1, NPAS3, TGFBI, FRAS1, ARHGEF3, ADRA2C, SMPD1, HAP1, PLEKHF1, ANKEF1, RNF217, NECTIN1, TBC1D17, GFPT2, COLGALT2, TEC, CHL1, FGF1, ATP13A2, PLXNB1, TSHZ2, ACTN1, WDR19, FAM178B, DYRK1B, PMEPA1, HABP4, IGLON5, CDK15, PRSS16, MAMLD1, LIF, SLC12A1, DUSP8, CELSR3, REXO1, GNAL, GXYLT2, DDR1, RASGRF1, NRCAM, C1QTNF1, TMEM80, TBCEL, MACROD2, ASB2, ID2, INKA2, ABHD4, GOLGA7B, AMOTL2, MEGF9, SPOCD1, ZYX, OTUD7A, ABHD2, ENTREP1, PIK3R2, TPRG1L, EXPH5, LFNG, MANBA, CD101, MAP2, GNG7, NFE2L3, KIF27, TBC1D19, SMAD3, LRFN3, PBXIP1, FAM171B, TTLL1, BCL9L, BCAT2, PITPNC1, AOPEP, IQCK, SPATA7, CNR1, TMEM163, FIBCD1, MFSD12, CYFIP2, TMEM86A, GABRG3, EVI5L, SPACA9, JHY, ITPR1, PDGFB, SOCS2, ZAP70, ALCAM, LHFPL6, COL16A1, SLC24A4, MCOLN3, SDC2

Column: pgen.1005555.s002.xlsx-MITF_DOWN_in_30kb-Gene_name
Genes (172): SULT1C2, HAGHL, ZNF438, SLC5A4, GK, UCN2, BCL2A1, ZFYVE16, DAAM1, BRCA2, GYPC, ABCB5, SNAI2, ANKRD44, VGF, ORC1, PPARGC1A, HPDL, MET, GEM, RHEBL1, ESCO1, HAPLN3, LRCH1, TFEB, FEN1, ASRGL1, PERM1, HES1, ARHGAP28, PPY, NRG3, WDFY1, DOCK10, MINDY2, PER3, TRIM63, ZNF620, PHACTR3, MFAP2, SH3PXD2B, MAST4, ASIP, RMND5A, MYO1E, HEG1, PPP1R3B, EML4, PLP1, ANLN, PTGDS, ATP12A, PLEKHF2, TMCC3, CSPG4, PODN, SYT5, FSTL1, IL1RAP, LPL, ST6GAL1, PHYHIP, TRIM9, ARHGAP31, TTC39A, SLC37A2, GPC5, SLC7A2, ABHD12B, APC, DDI2, CNDP1, PPEF1, HSPA12A, CACNA1D, PRELID2, AQP2, ABCA9, TLCD4, CYGB, BHLHE41, HOXC13, OPN5, GRK3, IFI16, PGAM1, NOX5, CEACAM1, SLC43A3, PPFIBP2, COL6A2, PI15, LRRC8B, SCN5A, FGF14, BCOR, SRRD, STOM, ETS1, DPEP1, PER2, FCGR2A, E2F8, TRPM1, EMP1, ARID3B, CFAP61, APOLD1, LDB3, SEMA6A, DCT, FAM174B, BNIP3L, CHRNB2, GIT2, BIRC7, KCNAB2, CAPN3, TTC39B, ANKRD27, C1S, TTPAL, RFPL2, ATP1A3, DTNB, GCNT2, RXRG, C5orf22, TEX30, PPARGC1B, GBX2, MYCBP2, PLSCR1, CAMKK1, GDPD5, ISG20, NTAN1, PTPN3, NFIB, P2RX7, GAB2, MITF, CRY1, LDHA, CIT, RGS20, DNER, RBM24, KLHL6, GBA1, SEMA7A, TNS3, TOE1, TPCN2, UBAP1L, NPM1, MYH10, CCND1, UBE2B, UPP1, GHR, ELFN2, SHB, APOBEC3C, HK2, CACNA1H, C4orf46, SHTN1, OTUD7B, TENT5C, TAF4B, CARNMT1

Column: pgen.1005555.s002.xlsx-COMMON_UP_in_30kb-Gene_name
Genes (66): SOCS2, LMO2, COLGALT2, EVI5L, SLC9A3, ZNF433, GNAL, COL13A1, COL16A1, MSRB2, NECTIN1, GABRG3, TTLL1, SBK1, MAP2, CXCL8, EXPH5, JUN, FRAS1, CDK15, CYP1A1, TPRG1L, FOXP2, TMEM8B, OTUD7A, GOLGA7B, GLI3, GXYLT2, IGLON5, HCN2, HAP1, SDC2, SPACA9, CELSR3, CXCL14, ZNF862, ARHGEF3, PLXNB1, CADPS, PIK3R2, ADRA2C, SMAD3, INKA2, BMF, SLC24A4, TBC1D19, SLC1A3, DUSP8, KIF27, RAG1, ZNRF3, BIK, CD101, FIBCD1, ZAP70, SLC2A8, GFPT2, NOXA1, TMEM80, IL24, NKD1, TMEM163, MCOLN3, CCN1, OTULINL, PDP1

Column: pgen.1005555.s002.xlsx-COMMON_DOWN_in_30kb-Gene_name
Genes (54): LDB3, SH3PXD2B, ISG20, SHB, GEM, ARHGAP31, E2F8, PLP1, ASIP, C1S, DPEP1, NFIB, MFAP2, CFAP61, GPC5, PTGDS, ATP12A, TLCD4, LDHA, PI15, BIRC7, C4orf46, APOLD1, PERM1, CACNA1D, FCGR2A, NOX5, PER3, TFEB, SLC5A4, BCL2A1, NPM1, SHTN1, PHYHIP, CYGB, BNIP3L, UBAP1L, GHR, TMCC3, RXRG, HES1, TNS3, OTUD7B, CNDP1, HPDL, ABHD12B, GRK3, CSPG4, DDI2, CAMKK1, LPL, FGF14, PPARGC1A, UCN2

Column: pgen.1005555.s003.xlsx-MITF_UP-regulated-Ensembl_gene_id
Caption: showed that BPTF silencing repressed 1356 genes and up-regulated 1139 genes (Fig 3E and **S3 Dataset**)  Excel spread sheet of genes specifically and commonly regulated by BPTF and MITF knockdown in Hermes 3A melanocytes cells along with the gene ontology for each gene set.(XLSX)  Click here for additional data file
Genes (515): UBE2QL1, TNC, GTF2IRD2B, TAC1, MN1, PTGER2, FLT3LG, NFIL3, SAMD5, GBP2, DLX3, AHR, CABCOCO1, ABCC3, ASPA, C1QL3, HCN2, IQCN, SNX15, SLCO5A1, VGLL3, KIF26B, NTNG2, GULP1, LIX1, MAMLD1, PTEN, PAX6, LRRC43, SOX17, B4GALT4, ARHGEF37, PDGFA, GLIPR1, TMEM139, CLCF1, NAALADL2, AMIGO2, HIC1, BEAN1, FOXD3, DRAP1, CSGALNACT1, PTHLH, TEKTIP1, CXCL13, H1-10, POU4F1, MEIS3, GLIS1, GSAP, TMEM200C, HS3ST3B1, TTR, L3HYPDH, SSBP3, KANK4, EFNB2, A2M, NTN4, RFX1, CIMAP1B, NKIRAS2, CYB561, NR0B1, DLX2, GFPT2, ZNF425, TBX4, KLHL4, KCNS3, PRRT1, SLC5A11, NPTX1, WBP4, MAP3K7CL, EFNA1, KLK14, ANGPTL4, SORBS2, COL12A1, TSPOAP1, GREM2, INHBB, DYNLT3, STMN2, SLC22A5, WNT5A, ST8SIA2, B3GNT9, AXL, ATF3, RSPO3, CD109, CATSPER1, EBF4, CIB2, SF3A2, GFRA1, MRPS23, FNDC1, TFAP2C, FOXC1, TNFRSF21, GATA6, PMEPA1, CRIP2, TFPI2, SPRY1, SMOC1, GLIS2, GREM1, PDE3A, DDA1, PTGER3, LOXL3, KCNF1, ANKRD53, CFAP263, PRR16, HSPB7, HSD17B10, CREB3L2, CEACAM19, DTX3, CEMIP, ZNF501, PLA2G4A, GAD1, FOXP4, FBXO36, PSPN, CDH19, SYNJ2, MEF2C, FAM168B, ZNF165, HTRA1, THBS1, JPH1, COL13A1, DYNLT2B, RUNX1T1, FOXL2, JPH2, NR1H2, SLC1A4, ZNF626, CXCL14, PHACTR2, MYPN, SIX6, RBKS, IL6, PTPRZ1, NPAS3, GNRH1, OLFML2A, DGAT2, PLAG1, BASP1, NFIX, INHBA, ERBB3, HMX2, SPACA9, PLB1, NAMPT, VGLL4, CSRP2, BTG1, ADGRD1, PEX39, HMG20B, LIPH, BMF, ZNF358, CREB3L1, PTPRN, ZNF580, GIPC3, CLTRN, TSC22D3, RHOB, ZKSCAN7, RTL8B, RUNX2, FGF7, ZGLP1, HSPB3, CDC42, BLOC1S1, FHDC1, INA, OXTR, NEBL, CPNE4, C1QTNF1, KCNMA1, ABHD2, NRP1, EFEMP1, XYLT1, BMP2, SPMAP2L, TRPM3, CCDC13, TCEA2, HMX3, VEZF1, MTMR10, PLCD3, PHACTR1, ADAMTS17, ADRA1B, PRDM13, LY6G5C, ENKD1, C7, DLL1, GLI2, TACR1, OTUD7A, CYP24A1, NELFA, COL1A2, GXYLT2, SPATA24, FLT1, CBX6, SEMA3C, BDNF, COL9A3, HBEGF, ADCY8, REXO1, DIO2, IL24, FBLIM1, TTC39C, CEBPD, RASGEF1C, NGF, TNFRSF12A, SERP2, PPP1R13L, CDH2, GLI3, B3GALT4, IFITM10, DYDC2, KCNN4, MCTP2, DDR1, FOXQ1, RAB27B, NR1D2, NR1D1, TIPARP, GRIN1, DACT1, NTM, GINS3, CNR1, TBC1D19, NOX4, STAR, ERRFI1, VSTM2L, ID3, DDX43, PRSS27, LMO2, DPM3, SERPINB1, SETBP1, C6orf52, TCERG1L, AMER2, FGF11, VEGFC, HOXC12, GTF2IRD2, ACOT4, GRIA3, MYOF, CD36, DMRTA2, SERPINB2, DTWD1, PTPRO, CCDC3, DNALI1, ANKRD52, ADGRL2, ZYX, MAPK15, KLF4, NEFM, TFPI, STARD13, ATP8B4, CCN3, TMEM158, TMED4, TGFA, CDKN1B, TRAF1, FAM181B, NQO1, ABCG1, MMP25, APOBR, DKK1, PPP1R1C, MMP17, LRRC73, PLAGL1, KDM7A, ARAP2, MAP6, PZP, KLF9, EPS8L2, FOXF2, C19orf38, PRELID3B, FAAH, TMEM108, MAFB, APBB1IP, CTNNA1, CCDC122, GNG11, TNK1, ITGA1, TLE4, KCTD11, S100A6, CLEC4A, MYOZ2, HR, AFF2, TPGS1, GPM6A, ANXA10, ASPHD1, SLC22A3, NEGR1, TMEM169, STC1, KHDRBS3, BCL3, MYO1G, FANK1, NFATC2, SIM2, ABCA4, ZNF606, HEBP2, SERPINB6, RASSF1, TMEM178B, COL8A1, PDGFRA, ZCWPW2, PDE1C, TCAP, NKX3-1, MYOZ1, PEDS1, KCTD8, GAN, ALCAM, TXNRD1, FOXO1, CCT6B, MXRA5, IRS2, CFAP99, IKZF2, TGFBI, ZIC4, TMTC2, PIERCE2, GJD2, TBC1D17, IL11, CDH11, FREM3, DMTN, NOVA2, STON1, GAL, SLC27A2, FLRT1, VEGFA, FSCN1, MMP16, LINGO2, KLF5, IGFBP5, TOX, SCARA5, LYPD5, PCSK1, ACTRT3, TNXB, GPX7, HOXD9, SV2C, CFAP53, NGFR, TBXA2R, TRIM47, PARD6B, DHRS3, CYP1B1, HACL1, SPATA17, PHACTR3, SAMD11, CAMK2N1, DYNLRB1, CCDC68, OSBPL10, SMAD7, NLRP10, FAM131C, CHRM1, ADRA2A, SPINT1, EHD2, TRPM8, ZFP3, FCMR, AKR1B10, DNM3, ACE2, NSUN7, ZNF630, SOX8, ARX, SIX3, RAI2, CCDC125, SLC2A9, FURIN, SECTM1, DBNDD1, MED19, LRATD2, FGFR3, MRC2, PDK4, CAVIN3, IFRD2, DOT1L, TPM1, MAPRE3, TMEM74B, IRS4, MAP1A, RBP7, PDGFRB, TMEM200A, ATG4D, RASGRF2, DNAI4, CCND2, BEX1, PLPPR2, SLC16A3, TLR2, DAP, PTGS2, NR2E1, CLIC6, GABBR2, PLEKHF1, ABHD17C, NR4A2, CHST8, HAPLN2, TFR2, MFSD12, KLHDC3, ID1, SERTAD4, ANPEP, DDX25, ECE2, GPR176, GJC2, DGKA, UFSP1, DPYD, ARID5A, SLC7A11, FOXC2, FST, FN1, GRIK2, KATNAL1, CCDC170, NRCAM, DENND2A, NNMT, MATN3, TIGD7, LMO1, GADD45B, S100A10, HDAC9, BTC

Column: pgen.1005555.s003.xlsx-MITF_UP-regulated-Gene_name
Genes (518): HIC1, WNT5A, MAMLD1, ADRA1B, CPNE4, HOXC12, COL9A3, NNMT, NOX4, BMP2, BCL3, TTC39C, KCTD11, IRS2, GINS3, NR1H2, DYNLT3, ABHD17C, INHBA, S1PR2, LY6G5C, IFITM10, CEBPD, CDH11, MYOZ2, SNX15, NTM, GPR176, RBP7, DOT1L, CXCL13, RBKS, ANXA10, ANPEP, MFSD12, NFIX, STON1, MYOZ1, KANK4, PHACTR3, PRSS27, RAB27B, MAFB, NFATC2, HEBP2, STAR, ID3, MCTP2, PHACTR2, HCN2, NTNG2, FOXF2, DNM3, GABBR2, CAMK2N1, KDM7A, NRP1, KCNS3, FLRT1, KLHDC3, FGF11, CYP24A1, A2M, FAAH, HACL1, ZCWPW2, TGFA, GADD45B, REXO1, NGFR, ASPHD1, GLI2, MTMR10, C6orf52, PRRT1, DLX3, CLIC6, GRIK2, CD36, TLR2, PLA2G4A, INHBB, TFPI, TMED4, MAP1A, TSPOAP1, FNDC1, HMG20B, PRELID3B, COL1A2, B3GNT9, JPH2, PLPPR2, PTGER2, ERRFI1, PEDS1, CFAP263, TTR, NR1D2, GPX7, TBXA2R, ERBB3, TMEM108, AXL, MMP17, GFPT2, ACE2, STMN2, MAPRE3, ATF3, GSAP, AMIGO2, BEAN1, NKIRAS2, APBB1IP, CFAP53, XYLT1, TNFRSF21, GJD2, GAD1, FOXQ1, KATNAL1, KLF4, C19orf38, FGF7, BEX1, PPP1R13L, MATN3, ABCG1, CAVIN3, DLL1, ST8SIA2, ADGRL2, KLF5, ATP8B4, MRPS23, S100A10, CCDC122, CLCF1, FOXC1, DPM3, BTG1, NR4A2, PTHLH, AKR1B10, CCDC170, TFAP2C, GLIPR1, PHACTR1, SERPINB2, CATSPER1, STARD13, DNALI1, NR1D1, NFIL3, FSCN1, TMEM200A, HSPB7, CDH19, PLAG1, HR, OSBPL10, ZNF501, FLT3LG, SLC7A11, STC1, BMF, CDC42, HDAC9, TOX, ZNF425, GTF2IRD2B, PDE1C, RSPO3, PRR16, SAMD11, NEFM, PTPRO, AFF2, KCNF1, NEBL, LIPH, ACTRT3, CTNNA1, CLEC4A, TMEM169, TPM1, HOXD9, ARAP2, KLK14, SCARA5, LYPD5, TACR1, PTGS2, RASGEF1C, TRPM3, IKZF2, FANK1, NKX3-1, PCSK1, ADRA2A, RHOB, CREB3L2, POU4F1, PDK4, FGFR3, PDGFRA, TAC1, TLE4, HTRA1, MYO1G, CSRP2, BLOC1S1, PLCD3, VEGFC, FLT1, SLCO5A1, BTC, SPATA24, SETBP1, SPACA9, GIPC3, HMX2, RASGRF2, DDX43, FBXO36, DGAT2, DLX2, ABHD2, CIMAP1B, CYP1B1, MEF2B, DRAP1, PTEN, TCERG1L, DHRS3, NPBWR1, DDR1, RUNX1T1, NAMPT, MMP25, FAM181B, ZYX, FAM131C, KHDRBS3, SLC1A4, DYDC2, DBNDD1, MRC2, NEGR1, GNG11, MAPK15, DDX25, ADAMTS17, GJC2, CSGALNACT1, CXCL14, GULP1, FURIN, OLFML2A, IQCN, ZIC4, FST, PARD6B, BASP1, GLI3, ABCA4, PTGER3, SLC27A2, SMAD7, TXNIP, DTX3, ZKSCAN7, PPP1R1C, DMTN, PTPRZ1, CCDC68, MYPN, FBLIM1, TMEM178B, SPATA17, ZNF358, RASSF1, INA, VSTM2L, IQCJ-SCHIP1, CIB2, CD109, PLB1, LRRC73, CCDC13, COL12A1, ZNF630, SORBS2, TMEM158, JPH1, LIX1, TNXB, ABCC3, VGLL4, TIGD7, EFNA1, SPINT1, DYNLRB1, TRAF1, SERP2, RFX1, ANGPTL4, NPTX1, MYOF, FOXD3, FOXP4, AMER2, SERTAD4, ANKRD52, EHD2, THBS1, ACOT4, EBF4, H1-10, CLTRN, SYNJ2, ADGRD1, ATG4D, COL13A1, DGKA, EFNB2, PMEPA1, GAL, PLEKHF1, GATA6, SIM2, WBP4, FOXC2, ZFP3, CBX6, TFR2, GREM1, SERPINB1, LMO1, HMX3, B4GALT4, BDNF, ECE2, CDH2, NTN4, TRPM8, ZNF580, DDA1, IRS4, MEF2C, PLAGL1, HBEGF, SLC16A3, GREM2, TNFRSF12A, NRCAM, SMOC1, C1QTNF1, ITGA1, IFRD2, LOXL3, GPM6A, CYB561, COL8A1, MED19, TMTC2, TBX4, DENND2A, TIPARP, DAP, NGF, OTUD7A, HSD17B10, SIX3, NOVA2, GXYLT2, PDE3A, HS3ST3B1, IGFBP5, PRDM13, SV2C, MN1, KCTD8, TSC22D3, VGLL3, UBE2QL1, CCDC125, CREB3L1, RTL8B, SERPINB6, L3HYPDH, CCDC3, CCT6B, TMEM74B, MAP3K7CL, PZP, CHST8, GFRA1, IL6, KIF26B, DYNLT2B, GNRH1, IL24, ZNF606, ADCY8, VEZF1, GBP2, RAI2, VEGFA, SIX6, NLRP10, TMEM200C, NQO1, HAPLN2, SPMAP2L, NAALADL2, TEKTIP1, RUNX2, SPRY1, MEIS3, ARHGEF37, MMP16, ID1, DKK1, LRRC43, FAM168B, ENKD1, TBC1D17, FOXO1, GTF2IRD2, CCND2, KRTAP7-1, NR2E1, TPGS1, HSPB3, LMO2, ZNF165, PDGFRB, C7, TCEA2, ARID5A, TNK1, NPAS3, GLIS2, DPYD, CHRM1, MXRA5, SEMA3C, GRIA3, ZGLP1, MAP6, DTWD1, SAMD5, ANKRD53, FCMR, EPS8L2, SOX17, GLIS1, SLC22A5, CRIP2, PSPN, TGFBI, KCNMA1, TBC1D19, PAX6, FN1, ASPA, ALCAM, S100A6, KLHL4, SSBP3, CEMIP, SOX8, SLC22A3, CABCOCO1, LRATD2, NR0B1, TFPI2, EFEMP1, LINGO2, KLF9, UFSP1, FREM3, IL11, ARX, ZNF626, TRIM47, SLC5A11, C1QL3, TMEM139, TNC, FHDC1, NELFA, PEX39, DMRTA2, FOXL2, PTPRN, NSUN7, DNAI4, GRIN1, DIO2, SECTM1, PCDH20, APOBR, AHR, OXTR, CDKN1B, B3GALT4, CNR1, TXNRD1, PDGFA, KCNN4, SF3A2, DACT1, TCAP, SLC2A9, CEACAM19
